Paper: PMC12663577
Gene lists read by software from the paper's tables and supplementary files (Rummagene). Names were converted to human gene symbols, whatever the organism studied; row order is not kept.

Column: 41467_2025_65760_MOESM5_ESM.xlsx-alpelisib_depleted_side-p-value_0_means_8_53060354022439e-06_FDR_0_means_0_0031669865643082413
Genes (1115): A4GNT, AADACL2, ABAT, ABCC8, ABCD3, ABCF1, ABCF2, ABCF3, ACADL, ACBD4, ACSM3, ACTR5, ADAM33, ADAMTS10, ADAMTSL3, ADAP1, ADARB1, ADGRA1, ADGRA2, ADH1A, ADRM1, ADSS2, ADTRP, AFAP1, AFDN, AGK, AGMO, AGXT, AIMP2, AIPL1, AKR1B10, ALDH3A1, ALG14, ALYREF, AMHR2, AMPD2, AMZ1, ANGPTL5, ANGPTL6, ANKFY1, ANKRD11, ANKRD17, ANKRD40, APBA2, APELA, APH1A, APLNR, APMAP, APOBEC3D, APOLD1, ARHGAP33, ARHGAP42, ARHGDIA, ARHGEF12, ARID3B, ARID4A, ARL11, ARL2, ARPC3, ARPC4, ASB12, ASB5, ASCC3, ASCL4, ASMTL, ASPM, ATF6, ATP13A1, ATP5F1B, ATP5F1D, ATP5ME, ATP6AP1, ATP6AP2, ATP6V0A1, ATP6V0B, ATP6V0D1, ATP6V1B2, ATP6V1G1, ATP6V1H, ATP7B, ATRIP, ATXN2L, AVP, AZIN1, BAMBI, BANK1, BAP1, BASP1, BBS2, BCDIN3D, BCO1, BDP1, BEND3, BICRA, BLOC1S1, BLVRA, BNIP1, BNIPL, BORCS6, BPIFC, BRAP, BRK1, BROX, C11orf52, C11orf86, C1QTNF12, C1orf146, C3orf38, C4orf33, C5orf34, C7, C8orf48, C8orf74, CAAP1, CALML3, CALML5, CANT1, CARM1, CAV1, CAV2, CBLN1, CCDC134, CCDC136, CCDC141, CCDC144A, CCDC184, CCDC22, CCDC6, CCDC63, CCDC88A, CCDC88C, CCDC9, CCL15, CD151, CD209, CD27, CD28, CDC40, CDC42EP2, CDC50A, CDC6, CDCA4, CDCP1, CDH26, CDH4, CDIPT, CDK1, CDK6, CDRT15L2, CDT1, CEACAM3, CEP72, CES1, CFAP126, CFDP1, CGA, CHCHD4, CHGA, CHKB, CHMP6, CHP1, CHRNA3, CISD3, CIZ1, CKAP5, CLCN5, CLDN14, CLDN6, CLEC5A, CLIC3, CLIP2, CLNS1A, CLPTM1L, CLPX, CLTC, CNIH3, CNOT4, CNPY2, CNR1, CNTNAP1, CNTNAP3, CNTNAP3B, COG4, COL17A1, COMMD1, COMMD4, COP1, COPB2, COPRS, COX6A2, CPD, CPLX1, CPNE8, CPOX, CPPED1, CPSF3, CR2, CREB3L4, CREBBP, CRIPT, CRKL, CRTC2, CRYBB2, CRYGD, CRYGN, CSMD3, CSNK1A1, CSTF3, CTU1, CTU2, CYFIP1, CYP1A1, CYP24A1, CYP3A5, DAD1, DAGLB, DAND5, DAP3, DAPK1, DBX2, DCAF8, DCPS, DCUN1D1, DCXR, DDA1, DDB1, DDI1, DDX25, DDX31, DEAF1, DEFB114, DEFB125, DELE1, DENND5A, DERA, DET1, DGKH, DGLUCY, DGUOK, DHDDS, DHRS12, DHRSX, DHTKD1, DHX15, DHX34, DHX40, DNAAF8, DNAJA2, DNAJA3, DNAJC17, DNAJC4, DNAJC5B, DNAJC8, DNM3, DOK1, DPAGT1, DPF1, DPF3, DPH3, DPYD, DRC9, DRG2, DSCAML1, DTD1, DUSP11, ECEL1, EDC4, EEF1A1, EEFSEC, EFL1, EFNA3, EGR4, EHF, EID3, EIF1, EIF2B5, EIF2S1, EIF2S2, EIF2S3, EIF3D, EIF4A3, EIF4ENIF1, ELK4, ELL, ELN, ELP2, ELP3, ELP4, ELP6, EMC3, EMC4, EMC6, EMC7, EMC8, EMILIN1, ENO3, ENOPH1, ENSA, ENTHD1, ENTPD8, ENY2, EPB42, EPCIP, ERAS, ERBIN, ESF1, ESPN, EVI5, EVI5L, EXD1, FAM110B, FAM13A, FAM161B, FAM162B, FAM216B, FAM220A, FAM222B, FBN3, FBP1, FBXL18, FBXL6, FBXO11, FBXO22, FBXO6, FCHO2, FETUB, FFAR2, FFAR4, FGFR1OP2, FGFR2, FHAD1, FKBP1A, FKBP4, FLNB, FLT1, FLYWCH2, FMNL1, FOXA1, FOXA2, FOXD2, FOXJ1, FRAS1, FRRS1, FTH1, FURIN, FUT7, G6PC1, G6PC3, GABRB3, GABRG3, GADD45A, GALNTL5, GALT, GAREM1, GARIN6, GARRE1, GATA4, GATA6, GATAD2A, GATAD2B, GBP2, GBP3, GBP6, GCK, GDI1, GDI2, GET4, GFI1B, GGA3, GGNBP2, GGTLC1, GH2, GID8, GINS3, GIPC1, GJB1, GKAP1, GLI4, GMPPB, GNA11, GNA13, GNB5, GNGT2, GNL2, GOT2, GPAA1, GPN2, GPR146, GPR17, GPR179, GPR31, GPR32, GPR37, GPR39, GPRC5A, GPT, GPX4, GRB2, GRHL2, GRIK5, GRIN2D, GRWD1, GSPT1, GSTCD, GTF2B, GTF2H1, GTPBP1, H1-3, H2BC14, H2BC15, HAO1, HAO2, HAP1, HAUS1, HAUS4, HAUS6, HAUS7, HCFC1, HDAC3, HEMGN, HES7, HIGD1B, HMBS, HMGA2, HMGN1, HNRNPA1, HOXB4, HOXB9, HSD17B6, HSP90B1, HSPA12B, HSPA13, HSPB7, HTT, HYCC2, IAPP, ICE2, ICMT, IFT122, IGF1R, IGFBP6, IGSF22, IL13RA2, IL6ST, ILF3, ILK, INCENP, INIP, INPP5A, INS, INTS12, INTS14, IQCH, IRS1, IRX5, ITGA2, ITGAV, ITGB5, ITLN2, ITPR3, JUP, KANSL2, KAT2A, KAT8, KBTBD2, KCMF1, KCNJ12, KCNQ2, KCTD7, KDM1A, KDM4C, KDSR, KHDRBS1, KIF11, KIF15, KIF23, KLF6, KLF8, KLHDC4, KLHDC7A, KLHL12, KLHL18, KLK8, KLKB1, KMT2C, KNL1, KRAS, KRT1, KRT16, KRT23, KRT27, KRT78, KRT82, KRTAP12-1, KRTAP21-2, KTI12, LACTB2, LAMA1, LAMB1, LAMC2, LBH, LCE4A, LDAF1, LDLR, LEMD1, LENEP, LENG9, LEP, LEPROT, LHFPL7, LHX1, LIG3, LILRB5, LMNB2, LMX1B, LOC102724594, LRIT1, LRRC14, LRRC25, LRRC37B, LRRC41, LRRC69, LRRC71, LSM4, LY6H, LYRM9, LYSMD1, MAEA, MAFK, MAGI3, MANF, MAP9, MAPK14, MAPKAP1, MBTD1, MBTPS2, MC4R, MCM3, MCM7, MCRS1, MCTP2, MED14, MED31, MEOX2, MESD, METTL14, METTL24, METTL9, MFF, MGME1, MGRN1, MICAL2, MILR1, MLST8, MMEL1, MMP27, MNMIP1, MOGS, MPPE1, MPST, MRGPRD, MRPL46, MRPS15, MRPS28, MS4A10, MSC, MSH4, MSI2, MT1M, MT3, MTBP, MTFMT, MTHFSD, MTMR6, MTOR, MTREX, MTRFR, MXRA7, MYBPHL, MYL6, MYO18B, MYO1D, MYO5A, NAGA, NAPA, NBAS, NBEAL2, NCKAP1, NCR3LG1, NCS1, NCSTN, NDE1, NETO1, NFKBIB, NFYC, NHS, NIBAN2, NICOL1, NIPSNAP3B, NKAP, NKIRAS2, NLK, NME3, NMNAT2, NOL12, NOM1, NOP58, NOS1, NOS1AP, NPR3, NR2F6, NRF1, NTF4, NTN5, NUB1, NUCLEOLIN, NUDT14, NUDT4, NUP155, NUP85, NXPE1, NXPH3, OLFML3, OR10AG1, OR10G8, OR10Z1, OR2C1, OR2K2, OR4D10, OR4P4, OR56A5, OR5J2, OR6X1, OR7D2, OR8H2, OR9Q1, ORAI3, OST4, OSTC, P2RY10, P2RY2, PABIR3, PABPC1, PADI4, PAK5, PALLD, PAN2, PAPOLG, PARM1, PARP1, PARP10, PARVA, PCBP2, PCGF2, PCNA, PCOLCE, PDCD1, PDCD2L, PDCD4, PDE4DIP, PELI2, PFDN1, PFDN2, PFDN5, PGM3, PHAX, PHC1, PHOSPHO1, PIAS3, PIGT, PIK3CA, PIK3R4, PIM1, PIM2, PIMREG, PKIA, PKMYT1, PKN2, PKNOX1, PKP3, PLA2G10, PLAAT2, PLAGL1, PLAGL2, PLCB3, PLD1, PLK1, PLRG1, PLS1, PLSCR4, PLXDC1, PMS1, PNPO, POFUT1, POLR2D, POLR2H, POLR3D, POLR3K, POU3F1, PPAT, PPFIA1, PPFIBP2, PPIL1, PPP1CA, PPP1CB, PPP1R12A, PPP1R27, PPP1R7, PPP1R8, PPP2R2A, PPP2R2D, PRELID1, PRG4, PRKAR2A, PRKCD, PRKX, PROKR2, PRP4K, PRPSAP1, PRR11, PSMA2, PSMB6, PSMC2, PSMD2, PSMD3, PSMD5, PSMD6, PSMG3, PSMG4, PSORS1C2, PSTK, PTCH2, PTDSS1, PTGER4, PTK2, PTP4A2, PTPN11, PTPN23, PTPRA, PTPRE, PUF60, PURB, PVR, PWP2, PXK, PYHIN1, QPCT, RAB21, RABEP1, RABEPK, RABGGTA, RAC1, RAD23B, RAE1, RAMP1, RAN, RANBP3, RAPGEFL1, RAPH1, RASAL3, RASGRF1, RASSF2, RBM15, RBM15B, RBM20, RBM8A, RBP7, RCOR1, RECQL4, RELB, RETREG1, RETREG2, RFC5, RFX5, RGS12, RGS16, RGS18, RHBDF2, RHOA, RHOD, RIC3, RICTOR, RIN1, RIOX2, RNASE6, RNF111, RNF148, RNF19A, RNF207, RNF214, RNF41, RNPC3, RPAP2, RPE65, RPL10A, RPL18A, RPL26, RPL27, RPL27A, RPL28, RPL30, RPL37A, RPL4, RPL8, RPL9, RPLP0, RPN1, RPS15, RPS19, RPS24, RPS25, RPS27A, RPS29, RPS5, RPS7, RRAGC, RRH, RRP12, RRP9, RSRC2, RUFY3, RUVBL1, RWDD1, SAMD14, SBSN, SCAND1, SCN10A, SCNN1D, SCO1, SCT, SDAD1, SDE2, SDHAF3, SEC62, SECISBP2, SEPHS2, SERPINB7, SERTAD2, SERTM1, SET, SETD1A, SEZ6, SF3A1, SF3B2, SF3B4, SGMS2, SH3BGRL3, SH3GL2, SHISAL1, SHOC2, SIAH1, SIK3, SIN3A, SLC12A1, SLC12A7, SLC16A12, SLC16A4, SLC17A5, SLC17A9, SLC22A25, SLC25A10, SLC25A17, SLC25A26, SLC25A4, SLC27A4, SLC2A6, SLC33A2, SLC38A10, SLC46A3, SLC52A1, SLC9A1, SLC9A5, SLFN12, SLFNL1, SMAGP, SMARCD1, SMC2, SMC4, SMG1, SMTNL1, SNAP23, SNRNP27, SNRPC, SNRPF, SNU13, SNX17, SOCS1, SOS1, SOWAHB, SP7, SPACA9, SPAG1, SPAG4, SPAG7, SPATA18, SPATA21, SPC24, SPDYE3, SPEN, SPIRE2, SPTBN5, SREK1, SRM, SRP19, SRP68, SRP72, SRPRA, SRRT, SRSF3, SRSF7, SS18, SS18L2, SSB, SSH3, SSR3, ST14, STARD10, STAT5A, STK26, STOML1, STPG4, STRAP, STT3A, STX1B, STX8, STXBP3, SUGT1, SUMO2, SUPT16H, SUPT20HL1, SUPT3H, SYBU, SYN2, SYNE1, SYTL3, TADA2A, TAF2, TAF6, TASOR, TAX1BP3, TBCE, TBX4, TCEANC2, TCFL5, TCN2, TECPR1, TECTA, TEFM, TEKT2, TENT5A, TERF2, TEX11, TEX261, TEX55, TFAP4, TFB1M, TFDP1, TGFBRAP1, THAP11, THAP12, THEM6, THOC1, THOC5, THRA, THSD7B, TIAM2, TIGD5, TJP1, TJP2, TLCD3B, TLN2, TLR10, TMCO1, TMED10, TMED2, TMEM106C, TMEM11, TMEM130, TMEM145, TMEM156, TMEM179B, TMEM186, TMEM236, TMEM240, TMEM253, TMEM269, TMEM72, TMEM9B, TMIGD1, TNF, TOMM34, TOP2A, TOPAZ1, TOR3A, TP53, TP53BP2, TPBGL, TPX2, TRIM42, TRIM59, TRIM77, TRMT10A, TSACC, TSNAX, TSPAN33, TSTD2, TTC12, TTC3, TTC34, TUBA1A, TUBGCP2, TUT1, TXN2, TXNL1, TXNL4B, TYW2, TYW3, U2AF1, UBA1, UBAC1, UBD, UBE2H, UBE3A, UBE3D, UBE4B, UBFD1, UBL7, UBXN10, UCHL3, UCK1, UHRF1, UNC119, UNC93B1, UPF1, UQCRFS1, USB1, USE1, USP37, USP47, USP7, USP8, UTP11, UXT, VARS2, VEGFB, VENTX, VIM, VIRMA, VMA21, VMP1, VOPP1, VPS16, VPS26B, VPS26C, VPS29, VPS35, VPS35L, VPS51, VPS72, VRTN, VWA8, WASHC1, WASHC5, WASL, WBP11, WDR24, WDR26, WDR3, WDR43, WDR64, WDR83, WDR93, WIPF3, WNT1, WNT2, WNT3, WNT5A, WSB1, WTAP, YBX1, YBX2, YJU2B, YPEL5, ZBTB26, ZBTB39, ZBTB45, ZBTB7A, ZC3H13, ZC3HC1, ZCCHC8, ZCRB1, ZDHHC18, ZFP91, ZFYVE19, ZHX2, ZMYM3, ZNF20, ZNF217, ZNF367, ZNF461, ZNF491, ZNF649, ZNF699, ZNF706, ZNF75A, ZNF775, ZNF785, ZNF79, ZNF793, ZNF8, ZNF841, ZNF853, ZNF862, ZNRF2, ZP1

Column: 41467_2025_65760_MOESM5_ESM.xlsx-alpelisib_enriched_side-p-value_0_means_8_53060354022439e-06_FDR_0_means_0_0008030141465864523
Genes (1145): AADAC, AADACL3, AADAT, ABCA12, ABCB8, ABHD15, ABHD6, ACR, ACSL1, ADA2, ADAM28, ADAMTS12, ADAT2, ADGRG5, ADGRL2, ADIPOR1, ADPRS, AFF4, AGTRAP, AIRIM, AJUBA, AKAP7, AKR1B1, ALDH5A1, ALG2, ALK, ALMS1, AMD1, AMELX, AMMECR1, ANG, ANKK1, ANKRD34B, ANKRD34C, ANKS1A, ANKUB1, ANO1, ANO10, ANO8, ANPEP, ANXA5, AOAH, AP1B1, AP2M1, APOBEC2, APOL1, AQP5, ARAP2, ARFGAP3, ARFIP2, ARHGAP11B, ARHGAP21, ARHGAP35, ARHGAP9, ARHGEF15, ARHGEF33, ARID5A, ARL15, ARL2BP, ARMC7, ARPP21, ARRDC3, ARSJ, AS3MT, ASAH2B, ASB9, ASIC5, ASTL, ATAD5, ATF4, ATG10, ATG101, ATG12, ATG13, ATG3, ATG4B, ATG7, ATG9A, ATOX1, ATP2A2, ATP2B1, ATP5PD, ATP7A, ATP8A1, ATP9B, ATRX, ATXN1, BACH1, BBX, BCAP29, BCDIN3D, BCL6, BCL9L, BCO2, BEST2, BIRC6, BLOC1S3, BRD3, BRPF1, BTBD9, BTN2A1, C1orf115, C2CD5, C2orf81, C3orf62, C5orf24, C5orf63, CA8, CAB39, CABIN1, CABP7, CACUL1, CAD, CAMKV, CAMSAP3, CAND1, CAPN9, CAPRIN1, CARD10, CASQ2, CATSPER4, CATSPERT, CBFB, CBLB, CBLN2, CCDC112, CCDC125, CCDC149, CCDC180, CCDC27, CCDC51, CCDC57, CCDC81, CCDC86, CCDC88B, CCL11, CCM2L, CCNB1IP1, CCNB3, CCNC, CCNG1, CCNH, CCNL1, CCNYL1, CCT3, CD2AP, CD8B, CDAN1, CDC25A, CDC37L1, CDC42BPB, CDC73, CDH1, CDK10, CDK4, CDK5, CDKL3, CDKN1A, CDKN1B, CDKN2D, CDS2, CEACAM7, CEL, CENPI, CEP126, CEP19, CEP41, CERS6, CFAP20, CFAP299, CFAP53, CFAP58, CFHR5, CHD4, CHMP1B, CHMP4A, CHMP5, CHMP7, CHTF18, CHTF8, CHURC1, CIB1, CILK1, CILP2, CIMAP1D, CIMAP3, CIMIP2A, CIMIP2C, CLASRP, CLPSL2, CMIP, CMTR1, CNEP1R1, CNNM3, CNOT1, CNOT10, CNOT6, CNOT6L, CNOT7, COL4A3, COPS2, COPS3, COPS6, COQ5, COX5B, CPLANE2, CPNE5, CPO, CPSF3, CRCP, CREBZF, CSGALNACT1, CSK, CSN3, CTAGE1, CTBP2, CTDSPL2, CTNNA1, CTNNB1, CTNNBL1, CTNND1, CTXN3, CUL3, CUL5, CUL9, CUTA, CXCR3, CXorf65, CYB5R4, CYC1, CYCS, CYP4F2, CYP4F22, DAPL1, DBP, DCAF16, DCAF5, DCUN1D3, DDX24, DDX5, DDX51, DEFB128, DELE1, DEPDC5, DEPP1, DGKD, DHFR, DHODH, DHRS11, DHX29, DIPK2A, DMAC2, DMWD, DNAAF10, DNAI2, DNAJA4, DNAJB14, DNAJB9, DNAJC13, DNAJC14, DNAJC19, DNAJC2, DND1, DNLZ, DNMBP, DOLPP1, DOT1L, DPM3, DPYSL3, DRAM1, DRAM2, DRC2, DRD3, DROSHA, DSCC1, DTNBP1, DUSP1, DUSP12, DUSP14, DUSP16, DUSP4, DYTN, E2F5, EAPP, EBLN1, ECHDC3, EDDM3A, EDIL3, EDN2, EEF1G, EFHB, EFNA4, EGFLAM, EHMT1, EHMT2, EIF1AX, EIF2AK4, EIF4EBP3, ELK1, ELMOD2, ELOB, ELOF1, ELOVL3, EMB, EMC2, EMSY, ENC1, ENDOG, EOGT, EPB41, EPGN, EPHA4, EPPK1, ERCC1, ERCC8, ETV5, EVX2, EWSR1, EXO1, EZH2, EZR, FAM135B, FAM76B, FANCG, FANCI, FAR1, FBXO3, FBXW12, FBXW7, FCAR, FDX1, FEM1A, FGF9, FH, FIBP, FIGN, FIGNL2, FIMP1, FLACC1, FLII, FOXC2, FOXK1, FOXN4, FOXQ1, FRAT1, FRYL, FRZB, FTCD, FUT8, G3BP1, GABARAPL1, GAD2, GATD3, GATM, GCAT, GCC1, GCN1, GCSH, GGCT, GIGYF2, GJB6, GLIS3, GLMN, GLT8D1, GLT8D2, GLUD1, GMDS, GMNC, GNB1, GNPDA1, GOLGA7, GORASP1, GOSR1, GPBAR1, GPC5, GPD1, GPLD1, GPM6B, GPR15LG, GPR160, GPR180, GPR63, GPR65, GPR85, GPRC5D, GPRIN2, GRAMD1A, GRHPR, GRM5, GSC2, GSK3A, GSK3B, GSKIP, GTF2A2, GTF3C6, GTPBP10, GUCY2F, H1-7, H1-8, H2AC15, H2AC7, H2BC1, H3C7, H4C2, HAND1, HAPSTR1, HAS2, HCFC2, HDGFL2, HEATR5A, HECTD4, HECW2, HEG1, HELT, HEMK2, HES2, HEY1, HGD, HHIPL1, HHLA1, HHLA2, HIF1AN, HIRA, HLA-DPA1, HNRNPA0, HNRNPA2B1, HNRNPH1, HNRNPK, HOMEZ, HOXA3, HOXA5, HOXB8, HPRT1, HSD17B4, HSPA14, HSPA4L, HSPD1, HTR5A, IDH3B, IFI30, IFNGR2, IGF1, IGFL2, IGIP, IGSF9, IL2, IL20, IL36A, IMPDH2, IMPG1, ING5, INSIG1, INTS11, IP6K1, IPMK, IQGAP2, IRAK4, IRF2, IRF2BP2, IRF9, ISL1, ITFG1, ITFG2, JCAD, JMJD6, JPH4, KAT6B, KBTBD13, KCNAB1, KCNQ5, KCTD15, KCTD5, KCTD9, KEAP1, KHNYN, KIAA0586, KIAA1143, KICS2, KIF1A, KIF9, KIFC2, KLHL13, KLHL24, KLK2, KPNA2, KPNA6, KPTN, KREMEN1, KRT19, KRT8, KRTAP5-1, KRTAP8-1, LARP1, LARP4, LARP7, LATS1, LATS2, LDB3, LEO1, LGALS3, LGI1, LGI2, LHX4, LIG1, LIMD2, LNPEP, LPAR3, LPCAT3, LPP, LRFN4, LRIT2, LRP10, LRP2BP, LRP4, LRRC34, LRRC7, LRRC72, LSM10, LST1, LTA, LTB, LTN1, LY6G5B, MAD2L1BP, MAD2L2, MAG, MAGEB1, MAGEB2, MAGOHB, MAIP1, MAP4K5, MAPK4, MARCKS, MBD3, MBOAT2, MBOAT7, MCHR1, MCHR2, MCM8, MDC1, MDFI, MEA1, MEAF6, MED13L, MED16, MED18, MED19, MED23, MED26, MEF2C, MEGF10, MEIG1, MEN1, MEX3A, MEX3D, MFGE8, MGA, MICA, MIER2, MKX, MLEC, MLLT10, MLXIP, MMP8, MMS19, MMS22L, MOB2, MORN1, MOV10L1, MRGBP, MRI1, MRPL1, MRPL14, MRPL33, MRPS21, MSX2, MTAP, MTFR2, MTPAP, MTR, MTRR, MUC6, MYBL2, MYEF2, MYEOV, MYL4, MYO1B, MYO6, MYOC, MYPN, MYSM1, NAA25, NAE1, NAP1L1, NCK1, NCOR2, NDUFAF1, NDUFB4, NEBL, NECTIN1, NEK7, NEO1, NETO2, NF1, NF2, NGDN, NHP2, NIF3L1, NKX2-1, NLRP5, NMNAT1, NOC2L, NOL8, NOP10, NOP9, NPPC, NPRL2, NPRL3, NR2F2, NRARP, NRBF2, NRBP1, NRF1, NRG2, NSMAF, NT5C1A, NTAN1, NUDT5, NUP35, NUP37, NUP50, NUP88, NUTF2, OC90, OCLN, ODF4, OLA1, OLFM2, OPA1, OPN4, OR10H1, OR10H4, OR13G1, OR13J1, OR1B1, OR1J4, OR1M1, OR4K14, OR4L1, OR4N2, OR4Q3, OR51B4, OR51V1, OR52E6, OR5AU1, OR5P2, OR6P1, OSGEP, OSGEPL1, P2RY4, PACSIN1, PAK1IP1, PATL1, PATZ1, PAX3, PBOV1, PCDHA11, PCDHA2, PCDHA5, PCDHB13, PCDHGB3, PCM1, PCMT1, PCYT1A, PCYT2, PDCD10, PDCD11, PDCD6, PDE4A, PDGFRB, PDLIM3, PDLIM4, PDP1, PEA15, PELO, PEX19, PGAM5, PGK2, PHAF1, PHEX, PHGR1, PHKA1, PHLDA1, PHYH, PI16, PIK3C2G, PIK3R1, PINLYP, PINX1, PIP4P2, PIP5K1C, PITX1, PJA1, PLA2G4E, PLA2G4F, PLAG1, PLAT, PLCD1, PLCH2, PLCZ1, PLEKHD1, PLEKHH3, PLK2, PLPP1, PLXDC1, PLXDC2, PLXNA1, PMM2, PMVK, PNKD, PNKP, PNLIPRP1, PNP, PNPLA8, POGK, POLDIP3, POLE3, POLN, POLR1C, POLR1E, POLR1F, POLR1G, POLR2M, POLR3F, PPA1, PPM1A, PPM1F, PPP1R17, PPP1R35, PPP1R3B, PPP1R9B, PPP2CA, PPP2R5D, PPP2R5E, PPP4R2, PPP4R3B, PPP6C, PPP6R3, PPWD1, PRAG1, PRC1, PRDM1, PRDM11, PRKAR1B, PRMT6, PRORP, PRPF18, PRPF4, PRRX2, PRSS50, PRTFDC1, PSG5, PTEN, PTPA, PTPN1, PTPN12, PTPN3, PTPRG, PTPRT, PTPRZ1, PUM3, PWP1, PWP2, PWWP2A, PXT1, QDPR, QRICH1, QTMAN, QTRT1, RAB11FIP2, RAB35, RAB3C, RALGAPB, RAMAC, RANBP9, RARS1, RASA1, RASA2, RASGRP4, RB1CC1, RBBP4, RBBP5, RBKS, RBM11, RBM14, RBM18, RBM23, RBM27, RBM38, RBM6, RBX1, RC3H1, RCN3, RCOR1, REC8, REM2, RFC1, RFC4, RFK, RFPL3, RGMB, RGS21, RIF1, RIOK1, RIOX1, RMDN1, RMDN3, RNASE2, RNASE3, RNASE4, RNASE7, RNASEH2A, RNASEH2B, RNASEH2C, RNASEK, RNF112, RNF122, RNF149, RNF17, RNF38, RNLS, RPA3, RPAIN, RPAP3, RPGRIP1, RPRD1B, RPRD2, RPS27, RRAGA, RRAGD, RRP1, RRP15, RSPH6A, RTF2, RTKN, RTN4, RWDD2B, RXRB, S100Z, S1PR5, SAE1, SAMSN1, SASH1, SATB1, SAV1, SCAF8, SCAMP5, SCAPER, SCD, SCN1A, SDR42E1, SEC13, SEC23A, SEC31A, SELENOI, SENP2, SENP5, SEPHS1, SERBP1, SERPINA12, SESN2, SETDB2, SFRP4, SFRP5, SGSM3, SH3BGRL, SH3BGRL2, SH3D19, SHB, SHMT1, SHOX, SHQ1, SIRT5, SKA3, SKIC2, SKIC8, SKP2, SLC13A3, SLC17A1, SLC22A10, SLC22A17, SLC22A9, SLC25A1, SLC25A28, SLC30A4, SLC35C1, SLC36A4, SLC38A8, SLC39A10, SLC41A3, SLC4A9, SLC5A10, SLC8B1, SLC9A3, SLCO3A1, SLF2, SLK, SMAD2, SMC3, SMG7, SMG9, SMIM11, SMIM17, SMPD2, SMR3B, SNRK, SNRNP70, SNRPG, SNX10, SNX14, SOCS3, SOD1, SOD2, SOST, SPATA31G1, SPATS2L, SPIDR, SPINK6, SPMIP10, SPN, SPPL3, SPRED2, SPTBN1, SRI, SRSF11, SRSF9, SSRP1, ST3GAL6, ST6GAL1, ST6GAL2, STIM1, STK24, STK3, STK40, STMN1, STT3B, STUB1, SUCLG1, SUCNR1, SUGP2, SULF2, SULT1E1, SULT6B1, SUPT20H, SUPT4H1, SUPT7L, SUZ12, SVIL, SYCE1L, SZT2, TACC1, TADA1, TADA2B, TAF1, TAF13, TAF1A, TAF5, TAF5L, TAF6L, TAFA2, TAGLN2, TAOK1, TAOK2, TARBP1, TARDBP, TATDN3, TBATA, TBC1D7, TBC1D7-LOC100130357, TBCK, TBL1X, TBL1XR1, TBL3, TCEA1, TCEA2, TCEAL1, TCF24, TCL1B, TCP1, TDP1, TEPSIN, TET3, TFIP11, TGFB3, THAP1, THAP9, THRAP3, TIAL1, TIPRL, TJP3, TKT, TLE3, TLE6, TM9SF4, TMBIM4, TMCC1, TMCO6, TMEM164, TMEM170A, TMEM266, TMEM40, TMEM53, TMEM60, TMEM87A, TMEM89, TMEM94, TMPRSS12, TNFAIP8, TNPO1, TNPO3, TOE1, TPRKB, TPST2, TRA2A, TRA2B, TREH, TREML2, TRIAP1, TRIM11, TRIM15, TRIM37, TRIM66, TRIP12, TRIT1, TRMT1, TRMT5, TSC1, TSC22D3, TSFM, TSGA13, TSHB, TSHZ2, TSNARE1, TSPEAR, TSSK6, TTC27, TTC5, TTF1, TTPAL, TUBB8, TUBE1, TWSG1, TXNRD1, TYRO3, UAP1L1, UBE2D2, UBE2G2, UBE2L3, UBE2L6, UBE2N, UBE2O, UBE2Q1, UBE2S, UBL4A, UBL4B, UCP3, UFL1, UGT2A2, UGT2B15, UGT2B17, UHMK1, ULBP1, UMPS, UNG, UPK2, UPK3BL1, USP35, USP49, USP9X, UTP6, VAMP5, VHL, VPS37A, VPS9D1, VRK2, VSX2, VTA1, VWA5B2, VWA7, WDR18, WDR48, WDR59, WDR74, WDR86, WDR90, WNT10A, WRAP53, WWC1, XAGE3, XIRP2, YIPF1, YIPF6, ZBTB6, ZC3H4, ZC3H8, ZDHHC16, ZFP36, ZFYVE9, ZIC4, ZIM2, ZIM3, ZMAT2, ZMAT4, ZMIZ1, ZMIZ2, ZNF114, ZNF140, ZNF219, ZNF22, ZNF222, ZNF281, ZNF304, ZNF318, ZNF322, ZNF410, ZNF451, ZNF559-ZNF177, ZNF571, ZNF589, ZNF638, ZNF671, ZNF676, ZNF691, ZNF703, ZNF711, ZNF727, ZNF728, ZNF773, ZNF787, ZNF99, ZPLD1, ZSWIM1, ZSWIM6, ZWINT, ZYG11B
